Paper: PMC13500772
Gene lists read by software from the paper's tables and supplementary files (Rummagene). Names were converted to human gene symbols, whatever the organism studied; row order is not kept.

Column: Table1.xlsx-Table_S2-symbol
Genes (736): AAMDC, ABCA13, ABCC5, ABCG2, ABHD4, ABTB3, ACACB, ACAD10, ACOX2, ACP5, ACRBP, ACSF2, ACSL4, ACSL5, ACSM3, ACTN1, ADA, ADA2, ADAM11, ADAM19, ADAM8, ADAMTS10, ADGRE2, AGFG1, AGK, AIG1, ALDH1A1, ALDH1A2, ALDH5A1, ALOX5AP, ALPK1, AMOT, AMPD2, AMPD3, ANGPTL4, ANKRD22, ANKRD28, ANKRD34A, ANXA3, AOAH, AP1S2, APBA1, APOBEC3A, APOBR, APOL4, AQP9, ARG2, ARHGEF39, ARL4D, ARMC2, ARMC9, ARNT2, ARSK, AS3MT, ASAH1, ASAP2, ASNS, ASTN2, ATF3, ATP13A3, ATP2B4, B3GNT7, B4GALNT1, BAHCC1, BATF, BCAM, BCO2, BICD1, BMF, BOP1, BTD, CA5B, CABYR, CACNA1F, CADM1, CADM3, CALCOCO1, CALHM2, CARMIL1, CASTOR2, CBX4, CBX7, CCDC134, CCDC152, CCDC28A, CCDC34, CCDC92, CCL2, CCL20, CCL8, CCNF, CCNG2, CCNI, CD244, CD274, CD300E, CD37, CD38, CD44, CD68, CD70, CD82, CD83, CDCA2, CDKL5, CDKN1C, CDS1, CELSR2, CEMIP, CENPU, CFAP69, CFAP92, CFB, CFD, CHCHD6, CHI3L2, CHN2, CHRNA1, CHST11, CHST2, CILK1, CLCN2, CLEC4D, CLIC5, CLYBL, CNRIP1, COL9A2, COLEC12, COQ8A, COX20, CPD, CPNE9, CRACD, CREBL2, CRELD2, CRIP2, CRYAB, CSF3, CTPS1, CTSF, CTU2, CUTA, CXADR, CXCL1, CXCL13, CXCR4, CYP19A1, CYP26B1, CYP27A1, CYP27B1, CYSLTR1, DACT1, DBP, DCBLD2, DDIT3, DDT, DENND3, DEPTOR, DGAT2, DHRS3, DHX37, DHX58, DIPK1C, DKK1, DLL4, DMD, DMXL2, DNAAF3, DNAI2, DNAJB1, DNASE1L3, DNASE2B, DNM3, DOK3, DPEP2, DPH2, DRD1, DYRK1B, DYSF, DZANK1, EARS2, EEPD1, EFHC2, EFNB2, EGFL7, EGFL8, EHD1, EIF4B, ELAVL3, ELMO3, EML6, ENC1, ENOSF1, ENOX1, ENPP2, ENTPD7, EPAS1, EPB41L1, EPB41L5, EPHB2, EPHX1, EPHX3, EPHX4, EPOP, EPOR, EPS8L1, ERICH5, ERMAP, ERRFI1, ESYT1, ETV5, EXOSC5, EZH1, F10, FABP4, FAM216A, FARP1, FARSB, FAS, FAXDC2, FBXO16, FBXO32, FCER1A, FCGR1A, FCMR, FCRL3, FCRLA, FERMT3, FHL2, FICD, FLT1, FMO4, FMO5, FN3K, FNDC4, FOXO4, FOXP4, FPR2, FRK, FRRS1L, FTSJ1, FXN, FXYD5, FZD2, FZD8, G0S2, GABRG3, GALNT12, GAMT, GATA2, GCAT, GCNT2, GDF1, GDPD1, GFRA3, GK, GK5, GLMP, GLT1D1, GM2A, GMPPB, GOLPH3L, GPAT3, GPNMB, GPR141, GPR146, GPR160, GPR34, GPR84, GRN, GRWD1, GSDME, GYS1, H2AX, HACD4, HAPLN3, HAS1, HBE1, HDAC11, HECW1, HEG1, HEXB, HFE, HGF, HIVEP3, HK2, HPS1, HSBP1L1, HSD17B14, HSP90AB1, HSP90B1, HSPA1L, HSPA5, HSPBAP1, HTT, HVCN1, HYOU1, ID3, IDH1, IDO1, IDO2, IER5L, IFIT3, IFIT5, IFNLR1, IFT22, IFT38, IGF2BP3, IGSF6, IKBKE, IL12RB1, IL1R1, IL1RAP, IL1RN, IL33, IL7R, ING1, INKA1, INTU, IPO4, IQCN, IQGAP2, IQSEC2, IQUB, IRAK2, IRF6, ITGA2, ITGA6, ITGAL, ITGB4, ITGB8, ITM2B, ITM2C, JADE2, JAK3, JHY, KCNIP2, KCNJ1, KCNJ14, KCNK10, KCNK5, KCNMB4, KDSR, KIAA0040, KIAA1549L, KIF3C, KIFC3, KLF8, KLHDC8B, KLHL13, KLHL38, KREMEN1, KYAT1, L1CAM, LACC1, LAD1, LAMB3, LCN2, LDAF1, LDB2, LDLR, LEF1, LGI4, LGMN, LILRB1, LILRB4, LIMK2, LLGL2, LMNB1, LMTK1, LPAR5, LRATD2, LRFN4, LRP5, LRP8, LRRC28, LRRC32, LRRC4, LSR, LSS, LTA4H, LTBP2, LTC4S, MAGEF1, MAGOHB, MAMDC2, MAOA, MAP1A, MAPK3, MAPK8, MARCKSL1, MARS2, MCEE, MCF2L, MCOLN1, MEGF9, MEIS3, MET, METTL1, MFGE8, MFSD2A, MICB, MMP1, MMP11, MMP8, MNMIP1, MNS1, MORN2, MOSPD3, MPO, MR1, MREG, MRPL15, MRPL24, MS4A4A, MTCL1, MTMR4, MTRFR, MXD4, MXI1, MYBBP1A, MYBL1, MYH14, MYO10, MYO1G, MYORG, N4BP3, NAA25, NAAA, NAIP, NBEAL2, NDP, NDRG2, NDRG3, NDUFAF8, NECAP1, NEFM, NEIL2, NEK1, NET1, NFIX, NHLRC1, NIPSNAP1, NLRP12, NLRP3, NMT2, NOL6, NOXA1, NR1D1, NR1D2, NR3C2, NREP, NRG1, NRG2, NT5DC1, NUDT17, OASL, ODAD3, OLFML2A, OR6N1, OSMR, P2RY2, PADI2, PAIP2B, PAK1IP1, PANX1, PCDHB4, PDCD4, PDE1B, PDE2A, PDE3A, PDE4C, PDGFC, PDIA4, PDK2, PDK4, PDLIM1, PDSS1, PDZD7, PELI3, PEPD, PER3, PFKFB3, PFKP, PGAM1, PGK1, PGM2L1, PGM5, PHACTR1, PHGDH, PIK3AP1, PIK3IP1, PIR, PLA1A, PLA2G2D, PLA2G6, PLAAT3, PLAC8, PLD3, PLEKHF1, PLEKHH1, PLOD2, PLPP3, PLXDC1, PNLDC1, PNP, POLR1C, POU2F2, POU3F1, PPA1, PPDPF, PPP1R10, PRCP, PRICKLE2, PRKCA, PROX1, PRSS53, PSAT1, PSMA6, PSME2, PTGER2, PTGIR, PTP4A3, PTPRJ, PUS7, PXDN, PYCR1, PYROXD2, QPCT, RAB30, RABEPK, RALGPS2, RAMP2, RAPSN, RARG, RARRES1, RASGRF2, RBMS2, RCAN2, REXO5, RGS10, RGS5, RGS7, RHPN2, RILP, RIPOR2, RNASE1, RNASE10, RND1, RNF44, RPF2, RRAGD, RRP12, RRP9, RTN4RL2, RYR1, RYR3, S100A8, S100A9, S100P, S1PR1, SAMSN1, SASH1, SAT2, SCARB1, SDF2L1, SDSL, SELPLG, SEMA6C, SERPINA3, SERPINA5, SERPINB2, SERPING1, SGCD, SH3PXD2B, SIAE, SIGLEC10, SIGLEC16, SIPA1L1, SLAMF1, SLC16A10, SLC18B1, SLC22A13, SLC22A17, SLC22A4, SLC25A22, SLC26A6, SLC27A1, SLC29A2, SLC2A4RG, SLC2A6, SLC39A8, SLC40A1, SLC41A2, SLC43A1, SLC44A2, SLC46A3, SLC51A, SLC60A1, SLC66A3, SLC6A9, SLC7A1, SLCO4A1, SLCO4C1, SLFN11, SMYD5, SNX31, SNX32, SOAT2, SORBS3, SORL1, SPACA9, SPAG16, SPATA13, SPSB1, SRGAP3, SRM, SRPRB, ST6GALNAC4, ST8SIA4, STEAP1, STEAP2, STEAP3, STEAP4, STMN1, STOML1, STRIP2, STX17, STX1A, SYBU, SYF2, TACR2, TBC1D17, TBC1D7, TCF7L1, TCF7L2, TCN2, TCP11L2, TECR, TEDC2, TEF, TENT5C, TES, TEX14, TFDP2, TFPI2, TGFB2, TGM2, THAP8, THBS1, THBS4, THRA, THSD7A, TIMP1, TIMP2, TLE6, TLR10, TLR3, TLR5, TLR7, TLR8, TMEM114, TMEM144, TMEM176B, TMEM212, TMEM255A, TMEM273, TMEM41A, TMEM71, TMPRSS13, TMT1A, TMTC2, TMX4, TNFAIP6, TNIP1, TNIP3, TNNT3, TNS3, TOB1, TOMM40, TRAF3IP2, TRAIP, TRIB3, TRIM9, TRMT1, TRMT6, TRMT61A, TRMU, TTC28, TXNIP, UBASH3B, UBE2S, UBE2W, UBL7, UHRF1, UPK3A, UPP1, URB1, URB2, VAMP8, VARS1, VCAN, VILL, VIPR1, VSIG10, WDR12, WDR90, WDR91, YPEL3, YPEL4, ZBED3, ZBP1, ZBTB4, ZC2HC1A, ZC3H6, ZC4H2, ZDHHC1, ZDHHC9, ZER1, ZFP28, ZFX, ZFYVE9, ZNF165, ZNF233, ZNF362, ZNF407, ZNF416, ZNF436, ZNF524, ZNF581, ZNF593, ZNF618, ZNF699, ZNF793, ZSCAN31, ZSWIM4

Column: Table1.xlsx-Table_S3-Further_induced_by_Adal
Genes (5): CXCL13, DKK1, FCRL3, IFIT3, PRICKLE2

Column: Table1.xlsx-Table_S3-Inhibited_by_Adal
Genes (154): ABCA13, ABTB3, ACTN1, ADAM19, ADAM8, ADGRE2, AGFG1, ALDH1A2, AMPD3, ANGPTL4, ANKRD22, ANKRD28, ANXA3, APOBEC3A, APOBR, AQP9, ARG2, ASNS, ATP13A3, CARMIL1, CCL20, CCNF, CD82, CDS1, CEMIP, CENPU, CHI3L2, CHST2, CRELD2, CSF3, CXCL1, CYP27B1, DENND3, DGAT2, DYSF, ELMO3, ENTPD7, EPHB2, FBXO16, FHL2, FLT1, FPR2, G0S2, GCAT, GK5, GLT1D1, GMPPB, GPAT3, GPR141, GPR160, GRWD1, GSDME, GYS1, HECW1, HK2, HSPA5, HYOU1, IDO1, IDO2, IFIT5, IL12RB1, IL1RAP, IL1RN, IL33, IL7R, IPO4, IRAK2, ITGA2, KCNJ14, KCNK10, KIFC3, LAMB3, LCN2, LEF1, LILRB1, LMTK1, LRP8, LRRC4, LTBP2, MEGF9, MEIS3, MET, MFSD2A, MMP1, MMP8, MS4A4A, MYO10, MYO1G, N4BP3, NLRP12, NRG1, OR6N1, OSMR, P2RY2, PAK1IP1, PFKFB3, PFKP, PGAM1, PHGDH, PLAC8, PLOD2, PLPP3, PNP, PPBP, PSAT1, RAPSN, RIPOR2, RNASE10, RTN4RL2, S100A8, S100A9, S100P, SASH1, SERPINB2, SH3PXD2B, SIGLEC16, SIPA1L1, SLAMF1, SLC16A10, SLC22A13, SLC22A4, SLC25A22, SLC26A6, SLC2A6, SLC41A2, SLC7A1, SLCO4A1, SPATA13, STEAP1, STEAP2, STRIP2, STX1A, TCF7L2, TEDC2, TFPI2, TGM2, THBS1, TIMP1, TMEM212, TMTC2, TNFAIP6, TNIP1, TNS3, TRAF1, TRAF3IP2, TRIB3, UPP1, VCAN, VILL, WDR12, ZDHHC9, ZFX, ZFYVE9, ZNF407

Column: Table1.xlsx-Table_S3-No_change
Genes (156): ACSL4, ACSL5, ADA, AGK, ALOX5AP, AMPD2, AOAH, ARNT2, ASAP2, B4GALNT1, BATF, BICD1, BOP1, CCDC134, CCL2, CCL8, CD274, CD300E, CD38, CD44, CFAP69, CHST11, CLEC4D, COX20, CPD, CTPS1, CTU2, DHRS3, DHX37, DHX58, DIPK1C, DMXL2, DOK3, DPH2, DRD1, EARS2, EFHC2, EHD1, EML6, ENOX1, ENPP2, ETV5, EXOSC5, F10, FAM216A, FARSB, FAS, FCGR1A, FCRLA, FERMT3, FICD, FRRS1L, FTSJ1, FXN, GCNT2, GK, GPR84, HAS1, HEG1, HIVEP3, HSP90B1, HTT, IKBKE, IL1R1, ITGAL, ITGB8, JAK3, KCNIP2, KIAA1549L, LACC1, LAD1, LDLR, LILRB4, LIMK2, LMNB1, LRP5, LSS, MAGEF1, MAGOHB, MAOA, MAPK8, MARS2, METTL1, MRPL15, MRPL24, MTMR4, MYBBP1A, NAA25, NAIP, NBEAL2, NDP, NDUFAF8, NECAP1, NHLRC1, NLRP3, NOL6, NRG2, NUDT17, OASL, PANX1, PDE1B, PDE2A, PDIA4, PDSS1, PGK1, PIK3AP1, POLR1C, POU2F2, PPA1, PRKCA, PSMA6, PSME2, PTGER2, PTGIR, PTPRJ, PUS7, PXDN, PYCR1, QPCT, RPF2, RRP12, RRP9, SAMSN1, SDF2L1, SERPINA3, SIGLEC10, SLC39A8, SLC6A9, SLCO4C1, SMYD5, SRM, SRPRB, ST6GALNAC4, ST8SIA4, STEAP3, STEAP4, STOML1, SYBU, TES, TLE6, TLR10, TNIP3, TOMM40, TRMT1, TRMT6, TRMT61A, TRMU, UBASH3B, UBE2W, UHRF1, URB1, URB2, VARS1, WDR90, ZNF593, ZSWIM4

Column: Table1.xlsx-Table_S4-M1
Genes (138): ABL2, AK3, AP2S1, APOC1, APOE, APOL2, APOL6, ARPC3, ATOX1, ATP5F1E, ATP6AP1, ATP6V0B, BCL2A1, BIRC3, C1orf162, C5AR1, CAPG, CCL19, CCL20, CCL3, CCL3L3, CCL5, CCL8, CCR7, CD40, CD53, CD74, CD81, CD83, CD86, CEBPB, CFD, CFL1, CHCHD10, CHI3L2, CHMP1B, CSTB, CTSC, CTSH, CTSZ, CXCL10, CXCL11, CXCL13, CXCL16, CXCL2, CXCL3, CXCL8, CXCL9, CYRIB, DAB2, DUSP2, EDN1, EMP3, FAS, FCER1G, FGL2, FTH1, GADD45B, GLUL, GPNMB, GPR183, HIF1A, HLA-A, HLA-DMB, HLA-DQA1, HLA-DRA, HLA-DRB1, HMOX1, HSD11B1, ICAM1, IER3, IFI27L2, IFNB1, IGFBP4, IL12A, IL12B, IL15, IL15RA, IL1B, IL2RA, IL6, IL7R, INHBA, IRF5, ISG20, ITGAX, LAMTOR2, LAMTOR4, LGALS1, LGALS9, LIMS1, MARCKS, MFSD1, MS4A7, NAMPT, NDUFB1, NFKBIA, NICOL1, NOS2, NR4A2, OAS2, OASL, PFKFB3, PFN1, PLA1A, PLAUR, PLEK, PNRC1, PPT1, PSMA2, PSMB9, PSME2, PTX3, RAP1A, RELA, RGS1, RGS10, RHOG, RNASE6, S100A11, SAT1, SGK1, SLC2A6, SLC31A2, SLC7A5, SLCO5A1, SOCS3, SOD2, SRGN, TLR2, TLR4, TMSB10, TNF, TNFSF10, TREM2, VAMP8, VCAN, XAF1

Column: Table1.xlsx-Table_S4-M2
Genes (127): A2M, ACTB, ADK, ALOX15, ARG1, ARG2, BLVRB, C1QA, C1QB, C1QC, CCL1, CCL13, CCL14, CCL15, CCL17, CCL18, CCL22, CCL23, CCL26, CD163, CD209, CD274, CD302, CD36, CD93, CERK, CHI3L1, CHN2, CHST1, CLEC10A, CLEC7A, CLIC4, CSF1R, CST3, CTSB, CTSS, CXCL1, CXCR4, CYBB, DLC1, DUSP1, EGR2, EPAS1, F13A1, FCGBP, FCGR1A, FCGR2A, FCGR3A, FN1, FOLR2, FOS, FTL, GAS7, GPR34, GPX1, GRN, GYPC, HCST, HESX1, HEXB, HRH1, HS3ST2, HSPA1A, HSPA1B, IDO1, IDO2, IGF1, IL10, IL13, IL1RN, IL21R, IL27RA, IL4, IRF7, ITGB2, JUN, KDM6B, KLF2, KLF4, LGMN, LIPA, LPAR6, LTA4H, LY96, LYVE1, MAF, MAFB, MEF2C, MRC1, MS4A4A, MS4A6A, MSR1, MT-ATP6, MT-CO3, MT-ND1, MT-ND3, MT-ND4, P2RY13, P2RY14, PLD3, PPARD, PPARG, PPARGC1A, RNASE1, S100A9, SELENOP, SLC38A6, SLC4A7, SLCO2B1, SPHK1, SPP1, SRA1, STAB1, TGFB1, TGFBI, TGFBR2, TLR1, TLR5, TLR8, TMEM176B, TMSB4X, TYROBP, VEGFA, VEGFB, VEGFC, VEGFD, VSIG4

Column: Table1.xlsx-Table_S5-gene; Table1.xlsx-Table_S10-Gene
Genes (211): ACP5, ADAM15, ADGRE1, ADM, ALDH2, ALDOC, ANGPTL4, ANKRD37, ANXA11, ANXA2, ANXA3, ANXA4, ANXA5, AOAH, AP2A2, AP2S1, AREG, ASS1, ATP1B1, BATF3, C19orf38, C2CD4B, CAMK2A, CAMP, CAPG, CAPN2, CAVIN3, CCL2, CCL8, CD163, CD163L1, CD52, CD82, CD99, CDA, CHCHD7, CHSY1, CISH, CITED2, CKAP4, CMKLR1, CMTM1, CMTM7, COLEC12, CPVL, CSTA, CSTB, CTSC, CTSK, CTSL, CXCL2, CXCL3, CYB5R3, CYP27A1, CYP2S1, DEPP1, DNAJB1, DYNLT1, EBI3, EGFL7, EGLN3, EGR1, EIF4EBP1, ELOA, EMP1, EMP3, ENPP2, EPAS1, ERO1A, ETHE1, ETV5, EYA2, F13A1, FGR, FLOT2, FLT1, G0S2, GADD45A, GADD45G, GBP2, GPR183, GPR68, GPRC5B, GRINA, H2AC19, HBEGF, HK2, HLA-DOA, HLA-DPA1, HLA-DQA1, HLA-DQB1, HMOX1, IL1A, IL1B, IL1RN, IL2RA, IL4I1, INSIG1, INSIG2, ITSN1, JAML, KAT2A, KLHL2, LCN2, LGALS3, LIMD2, LMNA, LPAR5, LPL, LRRFIP1, LTA4H, MARCO, MFF, MGLL, MIF, MMP19, MRC1, MS4A4A, MS4A6A, MYADM, NCAM1, NCF4, NDRG2, NFKBID, NFKBIZ, NQO2, NRP1, NRROS, NUDT1, P4HB, PADI2, PGD, PHLDA1, PIP5K1C, PKIB, PLA2G2D, PLBD1, PLEK, PLIN2, PLOD1, PLP2, PLXDC1, PPP1R15A, PRMT9, PTGS2, RAB13, RAB3IL1, RALA, RASSF4, RASSF5, RERE, RGL1, RHOC, RHOU, RNASE4, RND3, RNH1, RPS4Y1, RUNX3, S100A10, S100A2, S100A4, S100A6, S100A8, SAMSN1, SCD, SELENOH, SERPINB10, SH3BP5, SH3PXD2B, SLAMF9, SLC16A3, SLC1A3, SLC2A11, SLC2A5, SLC39A8, SLC6A8, SLC7A8, SLCO2B1, SMAD1, SMPDL3A, SOD2, SPP1, SREBF2, ST20-MTHFS, TAGLN2, TEX30, TGIF1, TIMD4, TIMP1, TMEM120A, TMEM176A, TMEM39B, TPPP3, TREM1, TSPAN4, TTYH3, TXNIP, TYMP, UNC119, VAT1, VCAN, VIM, VMO1, VNN1, WDR45B, XPO6, ZFAND6, ZFYVE21, ZNF331, ZNF395

Column: Table1.xlsx-Table_S8-gene
Genes (807): A2M, ABCA1, ABCA2, ABCA7, ABCG1, ABL2, ABTB1, ACAP1, ACP2, ACSL1, ACTN4, ACVR1B, ADAM19, ADAM8, ADAP2, ADCY3, ADGRE2, ADGRG3, ADM, ADORA2A, ADSS1, AFDN, AGFG1, AGPAT4, AGTPBP1, AHSA1, AKAP10, AKNA, AKR1A1, AKR1B1, AKT1S1, ALAS1, ALOX5AP, AMPD2, AMPD3, ANKRD44, ANPEP, ANXA1, ANXA2, ANXA6, AOAH, AP1B1, APBB1IP, APBB3, APOBEC3A, APOBR, APOE, AQP9, ARF6, ARGLU1, ARHGAP12, ARHGAP15, ARHGAP26, ARHGAP45, ARHGEF10L, ARHGEF6, ARID5B, ARL4C, ARL8B, ARRB2, ASAP1, ATAD2B, ATG16L2, ATOSA, ATP13A3, ATP2A3, ATP2B4, ATP6AP1, ATP6V0A2, ATP6V1B2, ATP8B4, AXL, BACH1, BAG3, BASP1, BAZ1B, BCAT1, BCL10, BCL2, BCL2A1, BCL6, BEST1, BPTF, BST2, BTN3A1, C12orf57, C1QA, C1QB, C1QC, C2, C2CD5, C3AR1, C5AR2, CACNA2D4, CALR, CAPG, CASP4, CASP8, CBFB, CBX4, CCDC12, CCDC85B, CCDC88B, CCL18, CCL3L1, CCL4L2, CCND2, CCND3, CCNL1, CD109, CD14, CD163, CD2, CD209, CD300A, CD300E, CD4, CD48, CD52, CD55, CD6, CD68, CD69, CD74, CD81, CD83, CD84, CD9, CD96, CDC42SE2, CDKN1B, CEBPB, CEMIP2, CFD, CFLAR, CHD1, CHD3, CHI3L1, CHID1, CHKA, CHORDC1, CIITA, CISH, CITED2, CKLF, CLEC2D, CLEC5A, CLK1, CLN3, CLNK, CLU, CNN2, CNST, CNTRL, COL27A1, COL3A1, COL4A2, COLEC12, COMT, CORO1A, COTL1, COX7C, CPD, CPM, CPNE1, CPSF6, CR1, CREG1, CRIP1, CRISPLD2, CSF1, CSF1R, CSF2RB, CSF3R, CSK, CSNK1E, CSRNP1, CST3, CST7, CTSB, CTSC, CTSD, CTSH, CTSL, CTSZ, CXCL1, CXCL2, CXCL3, CXCL8, CXCR4, CXXC1, CYB5R4, CYBB, CYSTM1, CYTIP, DAB2, DAPK1, DDIT3, DDIT4, DDX23, DDX39A, DDX3Y, DDX6, DDX60L, DEDD2, DEF6, DENND11, DENND1C, DENND3, DENND4A, DENND4C, DEPP1, DGKA, DIAPH1, DIDO1, DIP2A, DISC1, DNAJA1, DNAJA4, DNAJB1, DNAJB11, DNAJB4, DNAJC4, DNTTIP2, DOCK10, DOCK5, DOCK7, DOK2, DPYD, DTNA, DUSP10, DUSP2, DYSF, EAF1, EBI3, ECE1, EEF1B2, EEF1G, EEIG1, EGLN3, EGR3, EHD1, EIF4E3, EIF5, ELL, ELOVL5, EMC10, EML2, EMP1, EMP3, ENG, ENGASE, ENO2, EPC1, EPS15, ERBIN, ERICH1, ERN1, ERO1A, ERRFI1, ESYT1, ETS1, EVL, F13A1, FAM111A, FAM20A, FBXL5, FBXW4, FCAR, FCGBP, FCGR3A, FCGRT, FCHO2, FEM1C, FFAR2, FGD2, FGD3, FGD4, FGL2, FGR, FLOT1, FLOT2, FLT1, FMNL1, FMNL2, FNBP1, FOLR2, FOXP1, FPR1, FPR2, FPR3, FRMD4A, FRMD4B, FSCN1, FTL, FUCA1, FXYD5, G0S2, G3BP2, GAA, GADD45B, GALNT10, GALT, GASK1B, GATD1, GATM, GBP2, GCA, GLA, GLT1D1, GMIP, GNB2, GNPTAB, GPCPD1, GPNMB, GPR132, GPR137B, GPRIN3, GPX3, GRN, GSN, GTPBP1, H1-2, HDHD5, HELZ, HEXA, HEXB, HILPDA, HIPK2, HIVEP3, HK2, HMBOX1, HMG20B, HMOX1, HNRNPA0, HNRNPD, HNRNPDL, HNRNPLL, HPGD, HSD17B4, HSF4, HSP90AA1, HSP90AB1, HSPA1A, HSPA1B, HSPA6, HSPA8, HSPB1, HSPD1, HSPE1, HSPH1, ID2, IER5, IFI27, IFI30, IFI6, IFITM2, IFRD1, IGF2R, IGFBP3, IKZF1, IL16, IL18, IL18BP, IL18RAP, IL1B, IL1R1, IL1R2, IL1RAP, IL1RN, IL2RB, IL2RG, IL32, IL33R, IL4I1, IL4R, IL7R, INF2, IRAK3, ISG20, ITGA4, ITGAL, ITGAV, ITGAX, ITGB5, ITK, ITPKB, IVNS1ABP, JAK3, JAML, JMJD6, JUN, KANSL3, KAT2B, KAT6A, KAT7, KCNJ15, KCNK6, KCNMA1, KCNN4, KCTD12, KDM3A, KDM4B, KDM6B, KLHDC4, KLHL2, KLHL21, KLHL6, KSR1, LAIR1, LAMP1, LAMP2, LAT, LCP1, LCP2, LEPROTL1, LFNG, LGALS3BP, LGMN, LHFPL2, LILRA5, LILRB1, LILRB2, LILRB4, LILRB5, LIMD1, LIMD2, LIMK2, LITAF, LMNA, LNPEP, LPCAT1, LRBA, LRRK2, LSP1, LSS, LTB, LTB4R, LTBP3, LUC7L3, LUM, LY6E, LYN, LYST, LYZ, MAF, MAFB, MAFF, MAGED2, MAP4K1, MAPK13, MAPK14, MAPRE2, MARCO, MATK, MBOAT7, MCEMP1, MCM5, MCOLN2, MCTP2, MDM2, MEFV, MERTK, MFSD1, MGAT4A, MGRN1, MIMS1, MMP14, MMP19, MMP25, MMP9, MPHOSPH8, MRC1, MS4A4A, MS4A6A, MSI2, MSL2, MSR1, MSRA, MT2A, MTMR6, MTSS1, MXD1, MXD4, MXI1, MYDGF, MYLIP, MYO1F, MYO1G, N4BP1, NAAA, NABP1, NACC1, NAMPT, NBEAL2, NCF2, NCF4, NDRG1, NEDD9, NFATC2, NFIL3, NFKBID, NIBAN1, NKTR, NLRC5, NLRP3, NOD2, NPC1, NPC2, NPDC1, NR1H3, NR4A1, NRDC, NRP1, NRP2, NSD3, NSMF, NUCB1, NUDT16, NUP210, NUP58, NUPR1, OFD1, OGA, OGFRL1, OGT, OLFML2B, OLR1, OSCAR, OSER1, OSM, OTUD1, OXNAD1, P2RX7, P4HA1, PABPC1L, PAEP, PALM2AKAP2, PAXX, PBXIP1, PCED1A, PCNX2, PCSK6, PCSK7, PDCD4, PDE4B, PDGFB, PDK1, PDLIM2, PDLIM7, PDXK, PEA15, PEAK1, PELI1, PFKFB3, PFKFB4, PFKP, PGGHG, PGPEP1, PGS1, PHACTR1, PHC2, PHF20L1, PHF21A, PHTF2, PIEZO1, PIK3IP1, PILRB, PIM3, PITPNA, PITPNM1, PLA2G4C, PLAU, PLBD2, PLD3, PLEK, PLIN2, PLIN5, PLTP, PLXND1, PMP22, PNCK, PPIF, PPP1R15A, PPP1R15B, PPP1R3C, PPP2R5C, PPP6R1, PPT1, PPWD1, PRAM1, PRG2, PRKCB, PRMT2IP, PRNP, PROK2, PRPF6, PSAP, PSD3, PSD4, PSMB9, PSPC1, PSTPIP1, PTAR1, PTGS2, PTPA, PTPN2, PTPN7, PYGL, R3HDM4, RAB11FIP1, RAB24, RAB3IL1, RABGAP1L, RAC2, RAD51B, RAP2B, RARA, RASAL3, RASGRP2, RASSF1, RASSF2, RASSF4, RBL2, RBM15, RBPJ, RCAN1, REEP5, REL, REPS1, RESF1, RGL1, RGS1, RGS16, RGS2, RHOH, RILPL2, RIN2, RIPK2, RIPOR2, RNASE1, RNF149, RNF19A, RNPEPL1, RRP1, RUNX3, S100A8, S100A9, SAP30, SARAF, SATB1, SBF1, SCARF1, SCPEP1, SDC3, SEC14L1, SEL1L3, SELENOP, SELL, SEPTIN1, SEPTIN6, SEPTIN9, SERPINA1, SERPINB1, SERPINB9, SERPING1, SERPINH1, SETDB2, SH3BP5, SH3RF3, SIGLEC10, SIRAL2, SKAP1, SLA, SLAMF8, SLC11A1, SLC11A2, SLC1A3, SLC20A1, SLC25A37, SLC2A1, SLC2A3, SLC38A1, SLC43A2, SLC5A3, SLC6A6, SLC6A8, SLC75A1, SLC7A6, SLCO2B1, SLCO4A1, SLFN5, SMAD3, SMARCA2, SMCHD1, SNAP23, SNRNP200, SNX10, SNX8, SOCS1, SORL1, SPN, SPP1, SPRED1, SPTLC2, SQSTM1, SRA1, SRC, STARD13, STK10, STK17B, STOM, STX2, STX3, SYNE2, SYNE3, SYNGR2, SYNRG, SYTL1, TAGAP, TANK, TAP1, TAP2, TATDN2, TBC1D10C, TCN2, TENT5A, TES, THBD, THBS1, TIMP1, TLE5, TLR4, TMC8, TMEM140, TMEM176A, TMEM176B, TMEM185B, TMIGD3, TNFRSF14, TNFRSF1B, TNFSF13, TNIK, TNS1, TNS3, TOGARAM1, TOM1, TP53BP2, TRABD, TRADD, TRAF3IP3, TREM1, TRIM25, TRIM36, TRIR, TRPM4, TSPAN4, TTC14, TTC3, TTYH3, TUT7, TXLNA, UBA6, UBB, UBC, UBE2B, UBE2I, UBXN11, UCP2, UGCG, UHMK1, UHRF2, UPP1, USP12, USP15, USP3, USP32, USP48, UTRN, VAC14, VAMP2, VAMP8, VASP, VCAN, VMP1, VNN2, VOPP1, VSIG4, VSIR, WARS1, WDFY2, WDR45B, WSB1, XPO6, YEATS2, YPEL3, ZAP70, ZC3HAV1, ZDHHC17, ZFAND2A, ZFP36L2, ZMYND8, ZNF292, ZNF33A, ZNF609, ZNHIT6, ZRANB2

Column: Table1.xlsx-Table_S11-Unnamed_2
Genes (8): CD163, CD209, CD274, CD40, CD83, CD86, MRC1, MSR1

Column: Table1.xlsx-Table_S12-Unnamed_0
Genes (42): ACKR1, ACSL3, ADM, ALDOC, ANGPTL4, BATF3, CARHSP1, CD163L1, CD82, CDA, CISH, CXCL3, DYNLT1, EBI3, FLT1, FURIN, GADD45A, HK2, IL2RA, IL6, INSIG2, KLHL2, LBH, LCN2, LPL, MARCO, PIK3AP1, PTGER4, RAB13, RNASE10, RND3, RPS4Y1, SCD, SLC16A3, SLC2A1, SLC2A11, SLC6A8, SLCO4A1, SREBF2, UNC119, VNN1, ZNF395

Column: Table1.xlsx-Table_S12-Unnamed_15
Genes (47): AFDN, AMPD3, ARID5B, C5AR2, CCL3L1, CCL4L2, CLEC2D, CSF1, CSNK1E, CXCL1, CXCL2, CXCL3, CXCL5, DENND3, DIP2A, DTNA, EBI3, EGLN3, EMP1, ENO2, FLT1, HILPDA, HK2, IL6, IRAK3, LSS, MAPK13, MATK, MT2A, MYSM1, NBEAL2, P2RX7, PCSK6, PDK1, PHLDB1, PNCK, RGS16, SH3BP5, SLC11A2, SLC25A37, SLCO4A1, SNX9, USP53, UTY, VAC14, WSB1, ZNF316

Column: Table1.xlsx-Table_S12-Unnamed_22
Genes (9): APOE, CD74, CTSS, FOS, IFI30, LYZ, PSAP, SRGN, TMSB10
